Gene lists read by software from the paper's tables and supplementary files (Rummagene). Names were converted to human gene symbols, whatever the organism studied; row order is not kept.

Genes (93): ABHD16B, AFF3, AHNAK2, AIRE, ANKH, ANKRD55, ARID5B, ATG5, BAK1, BLK, BTN2A1, BTN3A1, CARMIL1, CCL21, CD40, CD83, CDK12, CDK6, COG6, CTLA4, DAP, DNMT3L, EOMES, ERBB3, ETV7, FCRL3, GABBR1, GPX6, H3C8, H4C5, HMGN4, HSD17B8, HSP90AB1, IFNGR2, IL12RB2, IL2RA, IL6R, ILF3, INPP5B, IRF4, IRF5, ITPR3, JAZF1, KIFC1, LBH, MAGI3, MAPK14, MEN1, MLN, MTF1, NFKBIE, NRXN2, OLFML3, OR5V1, PADI2, PGBD1, PLCL2, PRKCQ, PRSS16, PTGS2, PTPN2, PXT1, RAD51B, RASGRP1, RPP14, RSBN1, RUNX1, SCAND3, SCGN, SLC17A2, SLC39A7, SPDEF, SPRED2, STAT4, SWAP70, SYNGR1, TAF11, TAPBP, TMEM151B, TNFAIP3, TNFSF4, TRAF1, TRIM38, TXNDC11, TYK2, UBASH3A, UBE2L3, WDFY4, ZFP36L1, ZNF391, ZNF774, ZPBP2, ZSCAN9
Column: 10067_2025_7693_MOESM1_ESM.xlsx-Table_S8-Unnamed_20

Genes (777): AAGAB, AARS2, ABCF1, ABHD16A, ABT1, ACER3, ACOXL, ACSS2, ADAD1, ADORA2A, AEN, AFF3, AGAP2, AGER, AGPAT1, AGRN, AHI1, AHNAK2, AHSP, AIF1, AIM2, AIRE, ALDH8A1, AMN1, ANKRD55, ANKS1A, ANTXR2, ANXA11, ANXA3, AP1M1, AP4B1, APOA1, APOA4, APOBR, APOC3, ARAP1, ARHGEF25, ARID3A, ARID5B, ARL3, ARMC2, ARPC1A, ARPC1B, ATAT1, ATF6B, ATG4D, ATG5, ATP13A2, ATP2A1, ATP5MF, ATP5MF-PTCD1, ATP6V1G2, ATXN2L, AVIL, B3GALT4, B4GALNT1, BACH2, BAD, BAG6, BAK1, BAZ1A, BCL2, BCL2L11, BCL2L15, BCL7C, BLK, BLTP1, BLTP3A, BMP2K, BOLL, BPTF, BRD2, BRD3, BTN1A1, BTN2A1, BTN2A2, BTNL2, C17orf58, C1orf122, C2, C2CD4D, C5, C6orf15, C6orf47, CAND1, CARD9, CARMIL1, CATSPERT, CBY1, CC2D2B, CCDC7, CCDC88B, CCHCR1, CCL21, CCL25, CCN4, CCNJ, CCR6, CCRL2, CD200, CD226, CD247, CD28, CD3G, CD40, CD5, CD6, CD83, CDC37, CDC6, CDK12, CDK2, CDK4, CDK5RAP2, CDK6, CDK8, CDKL3, CDKN1A, CDSN, CEP43, CEP57L1, CFAP119, CFB, CFDP1, CFLAR, CHAC1, CHST6, CIITA, CILP2, CLIC1, CLPSL1, CLPSL2, CMTM6, CNPY4, COG6, COL11A2, CORO1A, CPNE2, CPSF4, CRTC3, CRYZL1, CSF2, CSF2RB, CSNK2B, CSTA, CTDSP1, CTLA4, CUTA, CXCR5, CYP21A2, CYP27B1, CYP3A7, DAP, DAXX, DCDC2, DCLRE1B, DCST2, DDAH2, DDR1, DDX17, DDX39B, DDX6, DHX16, DHX58, DMC1, DNMT3L, DONSON, DRC5, DTWD1, DXO, DYDC1, DYDC2, EEF1AKMT3, EGFL8, EHMT2, ELL2, ELOC, EML4, ENTR1, EOMES, EPHA10, EPS15L1, ERBB2, ERBB3, ERICH4, ESYT1, ETFBKMT, ETS1, ETV7, FADS3, FAM167A, FAM177A1, FAM193A, FAM227A, FBRS, FBXL20, FBXW2, FCGR2A, FCGR3B, FCRL1, FCRL2, FCRL3, FHL3, FKBP5, FLACC1, FLI1, FLOT1, FLT3, FOXE1, FRYL, GABBR1, GAL3ST4, GART, GATA3, GATAD1, GATAD2A, GGT5, GGT7, GIN1, GINM1, GJB5, GLMN, GNL1, GPANK1, GPC2, GPR137, GPSM3, GPX5, GPX6, GRM4, GSDMB, GSS, GTF2H4, GTF2IRD1, GTPBP1, GXYLT1, H1-2, H1-3, H2AC1, H2AC6, H2AC7, H2BC1, H2BC12, H2BC5, H3C12, H3C4, H4C11, H4C8, HAPLN4, HASPIN, HAUS8, HDAC10, HDGF, HFE, HIC2, HIPK1, HLA-B, HLA-C, HLA-DMA, HLA-DMB, HLA-DOA, HLA-DOB, HLA-DPA1, HLA-DPB1, HLA-DQA1, HLA-DQA2, HLA-DQB1, HLA-DQB2, HLA-DRA, HLA-DRB1, HLA-F, HLA-G, HMGA1, HMGN4, HORMAD2, HOXA2, HOXB7, HSD17B8, HSP90AB1, HSPA12B, HSPA1L, HSPA6, HSPH1, HYCC2, ICAM3, ICOS, IER3, IFI16, IFNGR2, IKZF1, IKZF4, IL12A, IL12RB2, IL2, IL21, IL2RA, IL2RB, IL6R, ILF3, ILRUN, INO80D, INPP4B, INPP5B, INPP5E, IP6K3, IQCN, IQGAP1, IRF4, IRF5, ITGAD, ITGB1, ITPKB, ITPR3, JADE2, JAZF1, JOSD1, KAT2A, KBTBD11, KCTD20, KDM2B, KDM4B, KIAA0319, KIF5A, KIFC1, KLF3, KPNA2, KRI1, KTN1, LAMTOR4, LAT, LATS1, LAX1, LEMD2, LGALS9, LIN37, LINGO2, LMTK1, LPIN3, LRP11, LRRC18, LSM2, LST1, LTA, LY6G5B, LY6G5C, LY6G6C, LY6G6F, LY6G6F-LY6G6D, LYRM9, MACIR, MAGI3, MANBA, MANEAL, MAPK12, MAPK13, MAPK3, MAU2, MCCD1, MCM2, MCM7, MDC1, MED1, MEGF9, MEN1, METTL1, MFAP2, MFN2, MICA, MICB, MIER1, MKRN2, MKRN2OS, MLN, MMEL1, MOG, MPIG6B, MPV17L2, MSH5, MTF1, MTMR3, MTMR4, MUC21, MUC22, MUCL3, MYB, MYH7B, MYL6, NAB1, NCOA5, NCOA6, NCR3, NDUFA13, NDUFAF1, NDUFAF8, NEK6, NELFE, NEU1, NFATC2IP, NFKB1, NFKBIE, NFKBIL1, NKAPL, NOTCH4, NQO1, NRM, NRXN2, NTRK1, NUDT3, NUP43, OCIAD1, ODR4, OLFML3, OR10C1, OR12D3, OR14J1, OR2B3, OR2B6, OR2J3, OR2W1, OR5V1, ORMDL3, OS9, OSM, OSTN, OTULIN, OTULINL, PA2G4, PACSIN1, PADI2, PADI3, PADI4, PANK4, PAQR3, PAQR8, PBX2, PCDHGA1, PCDHGA10, PCDHGA12, PCDHGA2, PCDHGA3, PCDHGA4, PCDHGA5, PCDHGA6, PCDHGA7, PCDHGA9, PCDHGB1, PCDHGB2, PCDHGB3, PCDHGB4, PCDHGB6, PCDHGB7, PCDHGC3, PCMT1, PCOLCE, PDE2A, PDE4A, PDE4C, PDIK1L, PEAK1, PEX13, PFDN6, PFKL, PGAP3, PGBD1, PHF1, PHF19, PHLDB1, PHTF1, PI16, PLCB3, PLCL1, PLCL2, PLD4, PLEKHA1, PLLP, PLOD1, PMEL, PNMT, POLR1H, POM121L2, POU2AF1, POU5F1, PPDPF, PPHLN1, PPIL4, PPIP5K2, PPP1R10, PPP1R18, PPP1R1B, PPP2R3C, PPP5C, PPT2, PRAMEF1, PRCC, PRDM1, PRDX5, PREX1, PRG4, PRICKLE1, PRKCB, PRKCH, PRKCQ, PRR14, PRR3, PRRC2A, PRRT1, PRSS16, PRXL2A, PRXL2B, PSD4, PSG3, PSMB8, PSMB9, PSMD5, PSORS1C1, PSORS1C2, PSTPIP1, PTCD1, PTGER1, PTPN2, PTPN22, PTPRC, PUS10, PVRIG, PXT1, PYDC2, RAB14, RAB3IL1, RAB5B, RAB5C, RABEP2, RAC2, RAD51B, RAF1, RARA, RASGRP1, RBBP8, RBFA, RBM17, RBPMS, RCAN1, REL, RHOV, RIN3, RING1, RNASET2, RNF111, RNF39, RNF4, RNF40, RNF41, RNF5, RPL3, RPL41, RPS10, RPS10-NUDT3, RPS18, RPS6KA4, RSBN1, RSPRY1, RTKN2, RUNX1, RXRB, S1PR2, SBF2, SCAND3, SCGN, SCIMP, SCUBE3, SDHB, SEC11A, SEC16A, SEM1, SEPHS2, SEPTIN4, SESN1, SFTA2, SFXN2, SGK1, SGMS1, SH2B1, SH2D2A, SH3BP2, SH3TC1, SHE, SHPK, SIGLEC1, SIGLEC6, SIK3, SIRAL2, SIRT1, SKIC2, SKP1, SLAIN2, SLAMF6, SLC10A4, SLC17A4, SLC26A8, SLC35B2, SLC35D1, SLC39A7, SLC44A2, SLC44A4, SLC9B1, SLTM, SMAD3, SMARCC2, SMC1B, SMIM14, SMIM29, SNAPC4, SNN, SNRPC, SON, SPATA31F1, SPATS2L, SPDEF, SPIB, SPNS1, SPRED1, SPRED2, SRCAP, SRP54, STAG3, STAT1, STAT4, STAT6, STK38, SUGP1, SUN2, SUOX, SWAP70, SYNE4, SYNGAP1, SYNGR1, SYT6, SYTL2, TAF11, TAGAP, TAL1, TAP1, TAP2, TAPBP, TBC1D10B, TBC1D16, TCF19, TCF7, TCIM, TDRD10, TEC, TEPSIN, TFEC, TGOLN2, THEM5, THRA, TIAM1, TM6SF2, TMEM151B, TMEM170A, TMEM50B, TMEM86B, TMPRSS6, TNF, TNFAIP3, TNFRSF14, TNFRSF19, TNFSF4, TNFSF9, TNIP1, TNIP2, TNPO1, TNPO2, TNPO3, TNXB, TOMM22, TOP2A, TPCN2, TPD52, TPR, TPRA1, TRAF1, TRAF6, TREH, TRIM10, TRIM15, TRIM26, TRIM27, TRIM31, TRIM37, TRIM38, TRIM39, TRIM39-RPP21, TRIM40, TRPC4AP, TRPM7, TSBP1, TSEN2, TSFM, TSLIG3B, TSPAN14, TSPAN31, TSSK6, TTC34, TUBGCP6, TUFM, TXK, TXNDC11, UBAC2, UBASH3A, UBD, UBE2B, UBE2J2, UBE2L3, UBE2Q1, UBE4A, UNC13D, UPF1, UQCC2, USP50, USP6, VAMP3, VARS1, VARS2, VPS37C, VPS52, VWA7, WBP2, WDFY4, WDR46, WHR1, WIPF2, XPNPEP1, XTBD1, YAF2, YDJC, YJEFN3, YRDC, ZAR1, ZBED8L, ZBTB12, ZBTB21, ZBTB22, ZBTB46, ZBTB9, ZC3H10, ZCCHC7, ZCRB1, ZFP36L1, ZFP57, ZKSCAN1, ZKSCAN3, ZKSCAN4, ZKSCAN5, ZKSCAN8, ZNF135, ZNF165, ZNF184, ZNF3, ZNF311, ZNF322, ZNF391, ZNF438, ZNF594, ZNF629, ZNF652, ZNF689, ZNF774, ZNF785, ZNF789, ZNF831, ZNF843, ZPBP2, ZSCAN12, ZSCAN16, ZSCAN21, ZSCAN31, ZSCAN9
Column: 10067_2025_7693_MOESM1_ESM.xlsx-Table_S9-Table_S9_The_annotation_bassed_on_the_result_of_MAGMA

Genes (779): AAGAB, AARS2, ABCF1, ABHD16A, ABT1, ACER3, ACOXL, ACSS2, ADAD1, ADORA2A, AEN, AFF3, AGAP2, AGER, AGPAT1, AGRN, AHI1, AHNAK2, AHSP, AIF1, AIM2, AIRE, ALDH8A1, AMN1, ANKRD55, ANKS1A, ANTXR2, ANXA11, ANXA3, AP1M1, AP4B1, APOA1, APOA4, APOBR, APOC3, ARAP1, ARHGEF25, ARID3A, ARID5B, ARL3, ARMC2, ARPC1A, ARPC1B, ATAT1, ATF6B, ATG4D, ATG5, ATP13A2, ATP2A1, ATP5MF, ATP5MF-PTCD1, ATP6V1G2, ATXN2L, AVIL, B3GALT4, B4GALNT1, BACH2, BAD, BAG6, BAK1, BAZ1A, BCL2, BCL2L11, BCL2L15, BCL7C, BLK, BLTP1, BLTP3A, BMP2K, BOLL, BPTF, BRD2, BRD3, BTN1A1, BTN2A1, BTN2A2, BTNL2, C17orf58, C1orf122, C2, C2CD4D, C5, C6orf15, C6orf47, CAND1, CARD9, CARMIL1, CATSPERT, CBY1, CC2D2B, CCDC7, CCDC88B, CCHCR1, CCL21, CCL25, CCN4, CCNJ, CCR6, CCRL2, CD200, CD226, CD247, CD28, CD3G, CD40, CD5, CD6, CD83, CDC37, CDC6, CDK12, CDK2, CDK4, CDK5RAP2, CDK6, CDK8, CDKL3, CDKN1A, CDSN, CEP43, CEP57L1, CFAP119, CFB, CFDP1, CFLAR, CHAC1, CHST6, CIITA, CILP2, CLIC1, CLPSL1, CLPSL2, CMTM6, CNPY4, COG6, COL11A2, CORO1A, CPNE2, CPSF4, CRTC3, CRYZL1, CSF2, CSF2RB, CSNK2B, CSTA, CTDSP1, CTLA4, CUTA, CXCR5, CYP21A2, CYP27B1, CYP3A7, DAP, DAXX, DCDC2, DCLRE1B, DCST2, DDAH2, DDR1, DDX17, DDX39B, DDX6, DHX16, DHX58, DMC1, DNMT3L, DONSON, DRC5, DTWD1, DXO, DYDC1, DYDC2, EEF1AKMT3, EGFL8, EHMT2, ELL2, ELOC, EML4, ENTR1, EOMES, EPHA10, EPS15L1, ERBB2, ERBB3, ERICH4, ESYT1, ETFBKMT, ETS1, ETV7, FADS3, FAM167A, FAM177A1, FAM193A, FAM227A, FBRS, FBXL20, FBXW2, FCGR2A, FCGR3B, FCRL1, FCRL2, FCRL3, FHL3, FKBP5, FLACC1, FLI1, FLOT1, FLT3, FOXE1, FRYL, GABBR1, GAL3ST4, GART, GATA3, GATAD1, GATAD2A, GGT5, GGT7, GIN1, GINM1, GJB5, GLMN, GNL1, GPANK1, GPC2, GPR137, GPSM3, GPX5, GPX6, GRM4, GSDMB, GSS, GTF2H4, GTF2IRD1, GTPBP1, GXYLT1, H1-2, H1-3, H2AC1, H2AC6, H2AC7, H2BC1, H2BC12, H2BC5, H3C12, H3C4, H4C11, H4C5, H4C6, H4C8, H4C9, HAPLN4, HASPIN, HAUS8, HDAC10, HDGF, HFE, HIC2, HIPK1, HLA-B, HLA-C, HLA-DMA, HLA-DMB, HLA-DOA, HLA-DOB, HLA-DPA1, HLA-DPB1, HLA-DQA1, HLA-DQA2, HLA-DQB1, HLA-DQB2, HLA-DRA, HLA-DRB1, HLA-F, HLA-G, HMGA1, HMGN4, HORMAD2, HOXA2, HOXB7, HSD17B8, HSP90AB1, HSPA12B, HSPA1L, HSPA6, HSPB9, HSPH1, HYCC2, ICAM3, ICOS, IER3, IFI16, IFNGR2, IKZF1, IKZF4, IL12A, IL12RB2, IL2, IL21, IL2RA, IL2RB, IL6R, ILF3, ILRUN, INO80D, INPP4B, INPP5B, INPP5E, IP6K3, IQCN, IQGAP1, IRF4, IRF5, ITGAD, ITGB1, ITPKB, ITPR3, JADE2, JAZF1, JOSD1, KAT2A, KBTBD11, KCTD20, KDM2B, KDM4B, KIAA0319, KIF5A, KIFC1, KLF3, KPNA2, KRI1, KTN1, LAMTOR4, LAT, LATS1, LAX1, LEMD2, LGALS9, LIN37, LINGO2, LMTK1, LPIN3, LRP11, LRRC18, LSM2, LST1, LTA, LY6G5B, LY6G5C, LY6G6C, LY6G6F, LYRM9, MACIR, MAGI3, MANBA, MANEAL, MAPK12, MAPK13, MAPK3, MAU2, MCCD1, MCM2, MCM7, MDC1, MED1, MEGF9, MEN1, METTL1, MFAP2, MFN2, MICA, MICB, MIER1, MKRN2, MKRN2OS, MLN, MMEL1, MOG, MPIG6B, MPV17L2, MSH5, MTF1, MTMR3, MTMR4, MUC21, MUC22, MUCL3, MYB, MYH7B, MYL6, NAB1, NCOA5, NCOA6, NCR3, NDUFA13, NDUFAF1, NDUFAF8, NEK6, NELFE, NEU1, NFATC2IP, NFKB1, NFKBIE, NFKBIL1, NKAPL, NOTCH4, NPEPL1, NQO1, NRM, NRXN2, NTRK1, NUDT3, NUP43, OCIAD1, ODR4, OLFML3, OR10C1, OR12D3, OR14J1, OR2B3, OR2B6, OR2J3, OR2W1, OR5V1, ORMDL3, OS9, OSM, OSTN, OTULIN, OTULINL, PA2G4, PACSIN1, PADI2, PADI3, PADI4, PANK4, PAQR3, PAQR8, PBX2, PCDHGA1, PCDHGA10, PCDHGA12, PCDHGA2, PCDHGA3, PCDHGA4, PCDHGA5, PCDHGA6, PCDHGA7, PCDHGA9, PCDHGB1, PCDHGB2, PCDHGB3, PCDHGB4, PCDHGB6, PCDHGB7, PCDHGC3, PCMT1, PCOLCE, PDE2A, PDE4A, PDE4C, PDIK1L, PEAK1, PEX13, PFDN6, PFKL, PGAP3, PGBD1, PHF1, PHF19, PHLDB1, PHTF1, PI16, PLCB3, PLCL1, PLCL2, PLD4, PLEKHA1, PLLP, PLOD1, PMEL, PNMT, POLR1H, POM121L2, POU2AF1, POU5F1, PPDPF, PPHLN1, PPIL4, PPIP5K2, PPP1R10, PPP1R18, PPP1R1B, PPP2R3C, PPP5C, PPT2, PRAMEF1, PRCC, PRDM1, PRDX5, PREX1, PRG4, PRICKLE1, PRKCB, PRKCH, PRKCQ, PRR14, PRR3, PRRC2A, PRRT1, PRSS16, PRXL2A, PRXL2B, PSD4, PSG3, PSMB8, PSMB9, PSMD5, PSORS1C1, PSORS1C2, PSTPIP1, PTCD1, PTGER1, PTPN2, PTPN22, PTPRC, PUS10, PVRIG, PXT1, PYDC2, RAB14, RAB3IL1, RAB5B, RAB5C, RABEP2, RAC2, RAD51B, RAF1, RARA, RASGRP1, RBBP8, RBFA, RBM17, RBPMS, RCAN1, REL, RHOV, RIN3, RING1, RNASET2, RNF111, RNF39, RNF4, RNF40, RNF41, RNF5, RPL3, RPL41, RPS10, RPS10-NUDT3, RPS18, RPS6KA4, RSBN1, RSPRY1, RTKN2, RUNX1, RXRB, S1PR2, SBF2, SCAND3, SCGN, SCIMP, SCUBE3, SDHB, SEC11A, SEC16A, SEPHS2, SESN1, SFTA2, SFXN2, SGK1, SGMS1, SH2B1, SH2D2A, SH3BP2, SH3TC1, SHE, SHPK, SIGLEC1, SIGLEC6, SIK3, SIRAL2, SIRT1, SKIC2, SKP1, SLAIN2, SLAMF6, SLC10A4, SLC17A4, SLC26A8, SLC35B2, SLC35D1, SLC39A7, SLC44A2, SLC44A4, SLC9B1, SLTM, SMAD3, SMARCC2, SMC1B, SMIM14, SMIM29, SNAPC4, SNN, SNRPC, SON, SPATA31F1, SPATS2L, SPDEF, SPIB, SPNS1, SPRED1, SPRED2, SRCAP, SRP54, STAG3, STAT1, STAT4, STAT6, STK38, SUGP1, SUN2, SUOX, SWAP70, SYNE4, SYNGAP1, SYNGR1, SYT6, SYTL2, TAF11, TAGAP, TAL1, TAP1, TAP2, TAPBP, TBC1D10B, TBC1D16, TCF19, TCF7, TCIM, TDRD10, TEC, TEPSIN, TFEC, TGOLN2, THEM5, THRA, TIAM1, TM6SF2, TMEM151B, TMEM170A, TMEM50B, TMEM86B, TMPRSS6, TNF, TNFAIP3, TNFRSF14, TNFRSF19, TNFSF4, TNFSF9, TNIP1, TNIP2, TNPO1, TNPO2, TNPO3, TNXB, TOMM22, TOP2A, TPCN2, TPD52, TPR, TPRA1, TRAF1, TRAF6, TREH, TRIM10, TRIM15, TRIM26, TRIM27, TRIM31, TRIM37, TRIM38, TRIM39, TRIM39-RPP21, TRIM40, TRPC4AP, TRPM7, TSBP1, TSEN2, TSFM, TSLIG3B, TSPAN14, TSPAN31, TSSK6, TTC34, TUBGCP6, TUFM, TXK, TXNDC11, UBAC2, UBASH3A, UBD, UBE2B, UBE2J2, UBE2L3, UBE2Q1, UBE4A, UNC13D, UPF1, UQCC2, USP50, USP6, VAMP3, VARS1, VARS2, VPS37C, VPS52, VWA7, WBP2, WDFY4, WDR46, WHR1, WIPF2, XPNPEP1, XTBD1, YAF2, YDJC, YJEFN3, YRDC, ZAR1, ZBED8L, ZBTB12, ZBTB21, ZBTB22, ZBTB46, ZBTB9, ZC3H10, ZCCHC7, ZCRB1, ZFP36L1, ZFP57, ZKSCAN1, ZKSCAN3, ZKSCAN4, ZKSCAN5, ZKSCAN8, ZNF135, ZNF165, ZNF184, ZNF3, ZNF311, ZNF322, ZNF391, ZNF438, ZNF594, ZNF629, ZNF652, ZNF689, ZNF774, ZNF785, ZNF789, ZNF831, ZNF843, ZPBP2, ZSCAN12, ZSCAN16, ZSCAN21, ZSCAN31, ZSCAN9
Column: 10067_2025_7693_MOESM1_ESM.xlsx-Table_S9-Unnamed_9

Genes (53): AFF3, ANKLE2, ANKRD36B, BLTP3A, BOLA2, C3AR1, CASTOR1, CCR6, DAXX, DDX17, DOK6, EDEM2, FCRL3, FOXJ2, FOXK1, GSDMB, GXYLT1, HLA-DQB1, HLA-DQB2, IKZF1, IQGAP1, JOSD1, KIAA2013, LGALS9, LMTK1, MIIP, NECAP1, NPIPB12, OPRL1, ORMDL3, PDHB, PFKL, PLCL1, PPHLN1, PPP2R3C, PSD4, RETREG1, RETSAT, RPS26, SEC16A, SKP1, SPNS1, TAPBP, TCF7L1, TMED9, TPRA1, TRIM26, TSSK6, TTC34, TYK2, UBAC2, ZBTB22, ZNF438
Column: 10067_2025_7693_MOESM1_ESM.xlsx-Table_S10-Table_S10_SMR_analysis_from_whole_blood_eQTL_to_MTAG-RA_FDR_0_05_and_p-HEIDI_0_05

Genes (52): AFF3, ANKLE2, ANKRD36B, BLTP3A, BOLA2, C3AR1, CASTOR1, CCR6, DAXX, DDX17, DOK6, EDEM2, FCRL3, FOXJ2, FOXK1, GSDMB, GXYLT1, HLA-DQB1, HLA-DQB2, IKZF1, IQGAP1, JOSD1, KIAA2013, LGALS9, LMTK1, MIIP, NECAP1, OPRL1, ORMDL3, PDHB, PFKL, PLCL1, PPHLN1, PPP2R3C, PSD4, RETREG1, RETSAT, RPS26, SEC16A, SKP1, SPNS1, TAPBP, TCF7L1, TMED9, TPRA1, TRIM26, TSSK6, TTC34, TYK2, UBAC2, ZBTB22, ZNF438
Column: 10067_2025_7693_MOESM1_ESM.xlsx-Table_S10-Unnamed_2

Genes (689): AASDHPPT, ABHD14B, ACAN, ACAT1, ACP6, ACTN4, ACYP2, ADA2, ADAM15, ADAM9, ADAMTSL2, ADGRG1, ADH1C, ADI1, ADM, ADSS2, AFAP1L1, AGER, AGGF1, AGR3, AGRN, AGT, AIF1, AK4, AKT1, ALCAM, ALDH5A1, ALDOA, ALK, ALPL, AMIGO2, ANGPTL8, ANKRD1, ANXA11, AP4M1, APBB1IP, APBB3, APMAP, APOA2, APOA4, APOBEC3G, APOC2, APOM, ARB2A, ARID3A, ARL11, ARL6, ARPC1B, ART4, ASGR1, ATF6B, ATOX1, ATP5F1B, ATP5PF, AXIN1, AZGP1, B4GALT5, B4GALT6, B4GAT1, BACH2, BATF3, BCAN, BCL10, BCL2L11, BECN1, BGLAP, BHMT2, BMP1, BMP3, BOLA2, BPTF, BRD2, BRICD5, BTN2A1, BTN3A1, BTN3A3, BUB1, C11orf68, C2, C2CD2L, C3, C4BPA, C7, CACYBP, CADM1, CAMKK1, CAPG, CASP1, CASP3, CCDC126, CCL17, CCL19, CCL2, CCL21, CCL25, CCN4, CCNA2, CCNB1IP1, CCT7, CD200, CD209, CD22, CD244, CD28, CD3E, CD3G, CD40, CD58, CD5L, CD63, CD79B, CD83, CD84, CDC27, CDC42, CDKN1A, CDKN2B, CDKN2D, CDKN3, CDNF, CDSN, CEACAM1, CEACAM19, CEBPB, CELA3B, CEMIP2, CEP43, CERS5, CES2, CFB, CFC1, CGREF1, CHAC2, CHKB, CIRBP, CKS1B, CLC, CLEC4G, CLIC1, CLIC4, CLINT1, CLPP, CLPS, CLPSL1, CNN2, COCH, COL11A2, COL28A1, COL2A1, COLEC10, CORO1A, CPB1, CPD, CPLX1, CRCP, CRELD2, CRLF1, CSDC2, CSF1, CSF2, CSF2RB, CSNK2B, CST5, CSTL1, CTRB2, CTSD, CX3CL1, CXCL13, CXCL17, CXCL2, CXCL9, CYP3A4, DAB2, DAG1, DCTPP1, DCXR, DDR1, DDX23, DDX39B, DDX6, DEFB136, DHH, DHX58, DHX9, DIDO1, DLK1, DNAI1, DNAJB4, DNAJB8, DNAJC10, DNASE2B, DNMT3L, DPP4, DTD1, DTX3, EBI3, EFEMP1, EGF, EHBP1, EHMT2, EIF3G, ELF5, EMILIN3, ENO3, EPB41L1, EPHA4, EPHA5, EPO, ERBB2, ERBB3, ERP29, ERP44, ESRRA, EXTL2, EZR, FABP6, FAM171A2, FCER2, FCGR2A, FCGR2B, FCGR3A, FCGR3B, FCMR, FCRL1, FCRL2, FCRL3, FDX2, FEN1, FGF22, FGF8, FH, FIG4, FKBP5, FLRT1, FLT3, FN1, FOLR1, FOLR2, FOLR3, FOXO3, FREM2, FYB1, G3BP1, GABBR1, GAS1, GAS6, GBP6, GDI2, GFOD2, GGT5, GHDC, GIP, GLIPR1, GLRX, GLRX3, GLYAT, GMNN, GP1BA, GPC2, GPR135, GPR26, GPX5, GSS, GUCA1A, GXYLT1, H2AC25, H2BC26, H3C1, HADH, HAPLN4, HDGF, HDGFL2, HEMK2, HEPHL1, HIBADH, HIBCH, HLA-DQA2, HLA-G, HMBS, HMG20A, HMGA1, HNRNPA1, HNRNPC, HP, HSD17B8, HSP90AA1, HSP90B1, HSPA1A, HSPA1B, HSPA1L, HSPA8, HSPB6, HSPH1, HTATIP2, ICAM1, ICAM3, ICAM5, ICOSLG, ID1, IFI16, IFNA16, IFNA2, IFNA21, IFNA4, IFNA7, IFNA8, IFNGR2, IFNL2, IGFBP1, IGFBP4, IGSF3, IK, IL10, IL12B, IL15RA, IL16, IL17D, IL1RN, IL20RA, IL24, IL31RA, IL36A, IL36B, IL36G, IL6R, ILF3, IMPA2, ING1, INHBC, INSL4, IRAG2, IRF4, ISG15, ISOC1, ITGB2, ITIH1, JAG2, JAM3, JPH1, JTB, JUND, KDSR, KEAP1, KIF1C, KIF22, KIT, KLHL12, KLK11, KLRC1, KLRK1, KPNA1, KPNA6, KREMEN2, KRTAP2-4, LACRT, LAIR1, LCN10, LETMD1, LGALS9, LHB, LIN7C, LNX1, LOC102724197, LONP1, LPO, LRCH4, LRP1, LRP11, LRRC25, LST1, LTA, LTB4R, LY6G6C, LY6G6D, LY9, MADCAM1, MAN1A2, MANBA, MANSC1, MAP1LC3A, MAPK1, MAPK13, MAPK14, MAPK3, MAPRE1, MARCKSL1, MASP1, MAZ, MCCD1, MDK, MED1, MEGF9, MERTK, MFAP2, MFAP3L, MFRP, MGA, MGLL, MGP, MICB, MLN, MMEL1, MMP1, MMP14, MMP19, MMP9, MOB4, MPIG6B, MPZ, MRPL33, MSLN, MSTN, MTAP, MTHFSD, MUL1, MUSK, MX1, MYC, MYCT1, MYL5, MYL6B, NAAA, NAALADL1, NAB1, NAB2, NADK, NATD1, NBR1, NCF1, NCK1, NCR3, NDRG1, NEGR1, NET1, NEU1, NFATC1, NFKBID, NFKBIE, NGF, NINJ1, NME3, NMI, NOP16, NOTCH3, NPPA, NR1D1, NRG2, NRXN1, NT5C, NTMT1, NUDT3, OBP2B, OIT3, OLFML3, OXSM, P2RX6, P4HB, PACSIN1, PADI2, PADI4, PAFAH1B3, PALM, PAM, PARK7, PARVA, PCDHAC2, PCDHGA1, PCDHGA10, PCDHGA12, PCNA, PCOLCE, PCSK7, PDAP1, PDCD4, PDE4A, PDE7A, PDGFB, PDLIM4, PFDN1, PFKFB3, PI3, PIGR, PILRA, PILRB, PLA2G12B, PLAAT3, PLAAT4, PLCG1, PLIN3, PMEL, PMVK, POGLUT2, POLR3F, POMGNT1, POU2F1, PPIF, PPM1A, PPP1R9B, PPP3R1, PRDX5, PRDX6, PREP, PRIM1, PRKCB, PRKCQ, PRKCSH, PRSS2, PRSS35, PRSS8, PRTFDC1, PRTN3, PRXL2A, PSAP, PSG5, PSMB9, PSTPIP1, PTH, PTPN1, PTPN11, PTPN2, PTPRS, PTRH2, PVR, PVRIG, PYY, QSOX2, RAB14, RAB26, RAB27A, RAB2A, RAB5C, RAC2, RAMP1, RAP1GAP, RBM17, RDH16, RELL2, RGS19, RGS21, RGS7, RHOG, RIC3, RLBP1, RMI1, RNASET2, RNF146, RNF41, ROR1, ROR2, RPRD1B, RPS10, RPS6KB1, RTF1, RUVBL1, S100A12, S100A2, S100A3, S100A4, S100A9, SCARA3, SCGB1A1, SCGN, SCO2, SCP2D1, SDC3, SDC4, SELENOW, SEMA4C, SERAC1, SERPINB8, SERPINC1, SERPINE1, SERPINF2, SETMAR, SF1, SFTA2, SH3BP2, SH3GL2, SHH, SIGLEC6, SIRPG, SLC4A8, SLC5A5, SMIM13, SMOC1, SMPDL3A, SMURF1, SNAP29, SNAPIN, SNU13, SNX5, SOSTDC1, SPDEF, SPINK13, SPINK14, SPINK4, SPN, SPON1, SSU72, ST13, ST3GAL2, ST6GALNAC5, STAT3, STAT6, STIP1, STOM, STOML2, STX10, STX2, STX4, SULT1A1, SUMO3, SUN5, SURF1, SUSD2, SWAP70, TAGLN, TAPBP, TAX1BP3, TBK1, TBX3, TCEA1, TCP1, TCP11, TEAD4, TEC, TENM3, TEPSIN, TFF1, TFR2, TGFBR3, THRA, THTPA, TIMD4, TIMELESS, TNF, TNFAIP3, TNFAIP8, TNFRSF11B, TNFRSF12A, TNFRSF14, TNFRSF1A, TNFRSF4, TNFRSF6B, TNFRSF8, TNFRSF9, TNFSF11, TNFSF13B, TNFSF14, TNFSF4, TNRC6B, TNS4, TNXB, TPI1, TPSAB1, TRABD, TRAPPC4, TREML1, TRIL, TRIP10, TSHB, TSSK2, TXNDC5, TYK2, UBE2D3, UBE2J1, UBQLN4, UGP2, UGT1A8, UST, UTS2B, VARS1, VAV1, VHL, VPS28, VWA1, WFDC10A, WFDC13, WFDC2, WFDC3, WFDC8, WNT10A, XPNPEP1, YME1L1, ZNF174, ZNF334, ZNF34, ZNF560, ZPBP2
Column: 10067_2025_7693_MOESM1_ESM.xlsx-Table_S12-Unnamed_3; 10067_2025_7693_MOESM1_ESM.xlsx-Table_S12-Unnamed_13

Paper: PMC12855326
